Paper: PMC4788486
Gene lists read by software from the paper's tables and supplementary files (Rummagene). Names were converted to human gene symbols, whatever the organism studied; row order is not kept.

Column: 1500882_Table_S4.xlsx-sheet1-Table_S4A_Compartment_switching_genes_from_Fig_3D
Caption: http://advances.sciencemag.org/cgi/content/full/2/2/e1500882/DC1
Genes (653): RIPOR2, OR2V1, MKX, KLF4, GGA2, CERK, ZNF433, PNPT1, MMP28, ARHGDIB, VWA2, AFP, H2AC4, HEPACAM2, GABARAPL1, GABPA, PTPN20, PCDHGA7, FEZ1, ATP5PF, ODR4, SPATA31C1, IFNA6, CACNG8, ID2, ATP5F1E, GAS2L2, CD69, SMG1, DHRS4L2, MAGEE1, ANKRD13C, ZC3H12A, TINAG, NHLRC2, PHOSPHO2-KLHL23, ZNF625, C12orf60, TMT1B, ZNF711, H1-1, TPH2, HECW1, RFX3, C2CD5, ZNF467, PCDHGB7, PRKAR1A, RASGEF1A, GFRA1, FAF1, CFI, TRIM45, CFAP210, TMEM168, SORBS2, USP22, PLCH2, AGL, OSGEP, ERCC8, PTPN3, GUF1, RHBDL2, RIMS2, SPDL1, FAR1, GABRR1, FAM111A, C4BPA, CSDE1, KCNK13, HACE1, TMEM170B, ASCC3, ZNF888, SLC25A21, KRCC1, INSC, ZNF385B, ATP10A, C2CD4C, ANK3, SMIM10L2A, ANXA1, KCND2, ARHGEF18, TBC1D22A, CLDN12, PSMC2, ELOVL2, ITPRIPL2, MSGN1, H4C1, TAF15, C1orf141, LAMB3, TFPT, MED28, COBLL1, CNGA4, TARS3, TMEM232, HSPA12A, RAB21, MYSM1, TAS2R13, TSSK6, CCDC102B, C6, MEPE, VTN, LYSMD4, PANX1, ZFAND4, YTHDC2, ARK2C, CNIH3, RTF2, TMEM236, IDO2, DOCK2, SLC35D3, TEX30, H4C16, TMBIM4, UBE2QL1, WDR36, CT45A3, KANK1, OAT, OXR1, PDE4D, ZNF117, PIERCE2, ZBED4, EXOC1, LAP3, FAM3C, VSTM4, H3C1, XAB2, ROR1, SSTR1, USP26, DRAM2, TRIM34, H4C9, IVNS1ABP, FMN1, VWA5B1, SLC35H1, SLC25A46, MGAT1, HECW2, VANGL1, DNAH6, PGM1, KCTD12, OR4F5, PCDHGB6, GPM6A, CCZ1B, CASD1, HERC5, ASAH2B, TRAF3IP3, TYRP1, CHEK1, STEEP1, VPS13A, CHD6, MROH2B, H2BC11, ANKRD49, TRIML2, ANKRD36B, DPYS, CT45A6, IDO1, CAVIN4, PMP22, SARM1, ALDH9A1, NIPA1, KIAA1549, PIP4P1, ATP2C1, C1orf74, SCYL2, STXBP2, ZNF836, AK9, OR51B4, PLA2G2C, NDUFA3, CCDC169, CPSF6, LMOD3, ZNF816, ARHGEF3, STYK1, C6orf62, SCN5A, SLC38A7, ZNF136, TAS2R30, DUT, WASL, FAM170B, PDSS2, C9orf85, REXO2, H2AJ, TMEM35B, DNALI1, PCDHGA12, LRRC66, ESD, DCLRE1A, TAS2R41, RPS6KA6, BRAF, SLC46A1, PLEKHF1, BCL2L13, SMIM10L1, RFK, EGR2, RSPO2, KLHL20, ZFAND5, IPO8, ZDHHC6, EGLN3, CCDC82, SCART1, DEPDC4, ANXA10, VRK2, APOH, LEPROT, CDH13, ZNF732, TMED7, MAN2A1, PCDHGA10, FAHD2A, CCNG1, ZNF816-ZNF321P, TEX10, EMC2, CSF3R, RANBP3L, C11orf71, STEAP2, NSFL1C, MON2, OTOP1, DTNA, TBX5, NCALD, U2SURP, PIGBOS1, PCDHGA11, PSMA8, PCNX4, PLA2G2D, ARPP19, KIFAP3, ACP1, ADAT1, NRG2, C7orf25, RABL2A, C2CD4A, MTCL3, H2BC12, CCPG1, CDK20, MAGOHB, PLA2G2F, OR4F6, DOCK1, FZD1, EDA2R, MAP3K10, MTURN, JRKL, KIF2A, DCSTAMP, PEX11G, ZNF2, ARSG, KLHL9, OSBPL6, IFRD1, KDR, DNAJC2, KIAA1217, SLC46A3, GLIPR1, FOXF2, PALMD, COPB2, PIK3AP1, ZNF382, PPARGC1A, CRYGS, SNIP1, CPO, ETV1, IL1RAP, LRTM3, ANO3, H2AC11, MRE11, GORAB, ZFHX3, PLAAT2, ODAD2, PHOSPHO2, ADPGK, ZFAND6, GOLIM4, GRHL2, TBC1D15, C1orf162, MIMS2, SPATA31D1, RASL10B, PHF2, TSSK1B, AMZ2, SLC30A4, MGST3, ZNF529, SCYL3, C4BPB, ZNF320, ZC3H12B, VTI1A, VMA12, SAMTOR, WBP11, MTX2, MIER1, TWF1, ICE2, UTP25, DNAI4, AVEN, CAPS2, GNB5, ZNF350, BTG1, ZNF669, SDCBP, NR5A2, KAT2B, CD180, GFOD1, RRH, PFKFB3, APEX1, FIG4, C1GALT1, POU2F1, PIP4K2A, CAVIN3, DCTN5, BSX, ZNF358, SLC38A11, MOB3C, TMEM117, KBTBD8, H3-5, DDX20, PIK3C2G, MRPS15, LEMD3, H2AC12, DMP1, CPEB4, DICER1, NPIPB6, KLF13, TPR, NTMT2, BMP6, SORL1, INKA2, SAMD9L, HGSNAT, ZNF621, ZNF141, CMPK1, PCDHGB4, PEG10, SLC28A3, MAGEA8, IL23R, ZNF514, SYNE1, MGST1, VAX2, MYO3B, PSAT1, CCDC34, HNRNPM, ADO, PET100, LMNB1, OR51B2, HEPH, GAR1, ATPAF1, DARS1, LGALS9B, DHX40, SGCE, LRRC40, CDH18, ZNF615, SERINC1, TSLP, STIL, H3C2, PRTG, LEPR, TOP2B, TSPAN12, MFAP3, GATAD2A, NDUFAF2, MAGEE2, PGBD3, TMED7-TICAM2, RHOXF1, CFAP69, EPHX3, MCC, LHFPL6, PRRC1, RTN4IP1, QRSL1, TENT5D, GSTA1, PIK3R1, COX5B, GPR174, CCR4, LMO1, RNF103, SAXO5, GAS7, ITLN2, ATP1A1, UBE2U, LDLRAD4, MYO1F, USP15, PNP, LSMEM1, SEMA3D, TTLL7, ZNF616, PIGB, SEBOX, RNF122, PKIB, DAW1, DYNLT5, MRPS33, DSP, MYO5A, F8, MIPOL1, CEPT1, PCDHGA8, SRSF6, HMGN5, ZFP82, SPANXN5, RPGRIP1L, LGALS12, MSANTD3, CDCA7L, CWC15, ZNF443, ASB14, CFAP45, PIKFYVE, RETREG1, SPATA18, PON2, DIAPH2, UPK1B, SYS1, C7, PLA2G2E, CST3, ERP44, PCP2, FAM114A2, LRGUK, MMS22L, ASB12, ZNF496, IRAK3, UGT2B10, MYCT1, PHOX2B, MTHFS, ZNF20, ZNF566, UBXN10, SOX6, RAD23B, TMEM14C, YPEL2, ZNF697, PRPF31, PLAAT5, PALB2, ZNF670, ARFGEF3, CCDC6, PTGS2, ERCC6, TMEM207, MSANTD3-TMEFF1, PPFIBP2, OSCAR, IPCEF1, CACNB4, RIMKLB, SIRPB2, PANK3, TGFB2, ACVR1, TAS2R42, NIPSNAP3B, RTP2, CCDC169-SOHLH2, C3orf49, INVS, MYOC, ZNF746, H4C2, GTPBP10, POLDIP2, CLK4, DOCK8, YJEFN3, ATOSA, TMEFF1, IBSP, TBC1D7, VPS13C, COG7, PDGFD, KYNU, ABHD17B, SRSF11, KDM4D, FBXO4, ATP12A, NEO1, ZNF468, TMEM14B, CASP12, SEC61B, ADAMTS10, CDKN2C, FSD1L, LEF1, ENKUR, DTWD2, LRRC8C, VAMP4, ZNF790, SLAMF9, SH3YL1, FHIP1B, APC, THEMIS, VAC14, TEX38, ZNF345, TRIM33, RPS17, ERV3-1, IDS, FTO, TSHB, TGIF2LX, RORA, PATL2, FAM171A1, OR4F15, NOTCH3, CXADR, RASGEF1C, MRPL39, ZNG1A, DPY19L1, CCDC150, UBE2A, FRRS1, ALG2, DYRK2, GRAMD1A, RGS18, GPD2, GOLGA8A, SDC4, ZNF600, USP1, PLAAT3, MCOLN1, SH3BGRL, KCNJ18, SLC35D1, CYP3A5, PAX6, CERS4, MPP7, NDUFA13, SRGAP2B, PRH1, MICAL3, VPS50, GLIPR1L2, CD99L2, FUNDC2, PCDHGB5, PCDHGA9, SGCB, PNPLA6, FIBIN, MEAF6, ASPM, PTPRG, GREB1L, PRELID3B, RBM7, CDH4, NHLH1, MTMR8, ERP27, CT45A7

Column: 1500882_Table_S4.xlsx-sheet1-Unnamed_1
Caption: http://advances.sciencemag.org/cgi/content/full/2/2/e1500882/DC1
Genes (781): CXorf66, TM2D1, FBXO15, GYPC, NEDD1, CRH, COMMD10, WNK2, BMP5, ZNF780A, RPSA, CPA6, CDRT15, GOLT1B, MRPS28, MKI67, FIGN, RECQL, SPOPL, TEX55, CT47A5, PNPLA8, GABRP, ADH1A, LCORL, PRLR, C9orf72, CNEP1R1, ZSCAN26, GLYATL1, CPAP, COX7B2, NUDT7, SDSL, ASTE1, SNTG1, ZSWIM5, MCM3, GPR119, EMP2, LDHB, TSHR, VWA3B, OTOA, PRDM14, GOLGA8K, EHD3, INSM1, SCG3, NUP37, TNFRSF13B, CLNK, CHRM5, FSAF1, MSC, ZNF546, SOX4, TMOD2, SHANK1, FMO5, CTSO, ZNF709, IFNA2, CSTA, POU1F1, UGT1A1, ZNF823, S100A11, HAND2, IGSF1, SHPK, TIMM44, TMEM150C, ECRG4, SPRTN, DENND2D, CRPPA, TRAF6, MSRA, KCNN2, MOB3B, LIG4, GCFC2, SUSD4, TMEM45B, SPAG16, WASHC3, NOX4, SERGEF, LOC728743, TMED3, TDRP, RPE65, IRAK4, AP1M1, ARMH2, GUCY1A1, SLC14A2, ZNF765, TMOD1, AHCTF1, ANKRD31, LRMDA, CT47A10, SDHAF4, PDE4B, CHDH, RXYLT1, PTPRE, SIGLEC16, ASPG, FABP7, ZNF585A, PROSER1, RIC8B, TVP23C-CDRT4, ZNF440, MYOCD, FUT8, SPEF2, FBXO33, CPXCR1, LYRM7, H2BC17, SLAMF8, ZNF791, TMEFF2, MAP2K4, ZNF146, TOPBP1, CHCHD7, SOD1, PITX2, KRABD5, GRIK4, DIPK2A, USP14, SPMIP4, CEP128, TSNARE1, GOLGA8J, CRYBG3, LMBRD1, PEX5, TRIM29, SOX5, AKTIP, FIGNL1, HAMP, EEF1E1, ORC5, MAGED4, NOL11, CCR3, TRIM6-TRIM34, ATP5MC3, CTTNBP2, SMIM21, PACRGL, DPY19L3, TMEM74B, LYSMD2, TTPA, PLA2G5, ZNF441, HAO1, GOLGB1, CDH11, SIX2, GSG1L, MEF2C, ITGA4, PEX26, TSHZ3, PDX1, IL17RB, POLA1, NFYA, ERI2, TRIM6, NCKAP1L, OCSTAMP, TACSTD2, MYO5C, MRPS9, ANO2, LIN7A, MSL3, FAM32A, LOC100533997, GPR68, SCP2D1, PRCP, MBD1, SMPX, MAGEA11, PDE11A, MS4A10, POC1B-GALNT4, EDNRB, CXXC1, RNASE2, ZNF540, SEMA4D, DRD3, KCNIP3, ZNF503, PBX1, LGSN, ADH1B, RNASET2, CT47A8, GOLGA8O, TENT5C, DRICH1, PPEF1, TBX22, NKAPL, RARRES2, GRM2, CT47A6, FBXW10B, COX10, E2F3, UMAD1, ABCC9, NALF1, PKN2, NBEA, TMEM182, GOLGA8R, AFG2B, ZNF780B, DEPDC1B, FOXP2, WDPCP, PNPLA4, KIAA0825, ESRRB, SNX16, OLFM2, SPATA31A3, ZSWIM2, LYPD6, SPART, TRIM22, SH2D1A, ZNF799, DHFR2, MAB21L1, KCNJ8, TRPV1, ACTR5, GGH, IGSF6, ISCA1, NSUN3, RASAL1, RGS21, AMTN, MYBPC2, TECR, LPAR4, UBE4A, CT47A7, CMC1, GRIA3, GCG, DNAJC5B, TRMT9B, BPTF, SPC25, SLITRK6, CALCRL, EXO1, DMD, ACACB, GPR32, OVGP1, SOX21, MAP9, ZNF491, NDUFA5, ZC4H2, CROT, C14orf132, MSANTD4, FABP5, RIOX2, TIMM21, CD3G, IGSF22, DMRT1, SPICE1, MTNR1B, NR4A2, PRKAB2, HCLS1, ABI1, POTEH, SP110, ZNF850, FGF13, ZNF565, ATP9B, SLC17A8, CAPSL, H2AC17, ALMS1, MCM6, MCTS1, ERCC4, VPS41, SOX3, AKAP7, C20orf202, APLNR, ELP3, RBM45, CTAGE6, JAM2, FBN3, PDE7A, E2F8, ODAD2, PDCL3, ABAT, JMJD4, SCN1B, ACTR3C, FFAR1, DMXL2, CD3D, CHAT, GNL2, IGSF11, ATG4C, LRIT1, TRIM5, MCM8, SCML4, WDR77, CHRFAM7A, OLFML3, ELP4, PATJ, CYB5R4, GRID1, ZNF528, GNAS, BLTP3B, LRRC4B, RNF125, MAG, S100A7A, SECISBP2, TIGAR, PRR5, WFDC5, CBLL2, RAE1, ENTREP1, RGS17, ACVR2B, OR9Q2, OR6S1, TVP23C, TRMT6, IQUB, NINJ1, CFAP73, GABRA4, VSIG10, CD6, SIMC1, MAN1A2, MIOS, LGI1, VPS26B, POU3F4, CYP7A1, S100A8, ARHGAP15, APCDD1, RGR, MRPS5, JAKMIP3, TRPC6, LPCAT2, NGLY1, PLK1, N4BP1, AXIN2, RPIA, SACK1B, ACTR1B, ABTB3, FFAR3, ZNF563, FAM133A, SPECC1, ZNF808, FAT2, BCL9, CRBN, HUNK, ACVR2A, CACNB2, RTL6, TC2N, GNAL, IL17RA, SLC9A4, CKS2, FBXL4, C12orf56, INSYN2B, SPACA5, TLCD4-RWDD3, DOCK8, TMEM254, PCYT1B, ITGB3BP, C9orf40, CCDC184, PYGO1, PRC1, ARHGAP42, DCAF12L1, NGB, OXSM, ARL13B, ADH1C, MX1, WFDC12, MYLIP, EIF4E3, SP140L, ZAP70, ZNF273, TENT5D, CT47A9, NMRK1, SPX, CAPN14, ATP6V1B1, TMEM185A, SGCZ, TEX14, DOCK3, SLC67A2, FCRL6, H3C12, LRRC72, GPR37, IRF4, NEGR1, SETMAR, FAM3D, PLAG1, TERF1, ITGA8, HPN, OR1J2, POLQ, MPEG1, PGCKA1, PARPBP, NOD2, OARD1, SPIN2B, GTF2B, ACSM3, ADGRL2, CUEDC1, FAM135A, IFNA13, ADH7, CYSLTR1, PARP11, ASTN2, DCP1A, CFAP20DC, PHKA2, CT47A3, MAP3K7, SIX6, DBI, BRD7, MTRF1L, PTPRN2, TMEM68, NAT8, NHLRC3, BEST3, OR1J1, VBP1, C2orf92, OVOL2, RAB18, BLZF1, CLDND1, BRCC3, FBXO25, FRMPD4, SPANXN2, MAP3K15, BID, CTXND1, FOXL2NB, SLC16A7, FMR1, CMC4, LRRC61, IMMP1L, FANCL, DBF4, OR10AD1, FOXD4L6, USH2A, BPIFB2, ARHGEF18, TMEM255A, SLC8A1, CDON, GNPAT, CHPT1, PDHA1, RIPPLY2, GRAMD1C, SP140, DAZL, C2orf15, TESC, CCDC93, GPR27, MAGED4B, CEP15, SHANK2, CT47A1, CHD1L, ZNF878, RAB38, CT47A4, TAS2R19, CCNJ, DHRS4, F11, GAS2L3, MOS, ZNF763, C7orf33, NME7, CNGA3, ARL6, MCF2, C1GALT1C1, MAGEA10, MLIP, C17orf67, ADH6, ZNF573, DNAAF4, DGLUCY, PDE10A, CCDC90B, HCRTR2, YARS2, FRMD1, DHRS7B, MAGEB2, TMEM200C, DDIAS, WNT9A, NOP56, MEIKIN, AGTR2, SPIB, EEIG2, ZNF233, PUS7L, SNAP47, MICAL3, CYP3A43, CFTR, PNMA6A, LRRN2, SLC25A13, PRXL2A, PROK2, TMTC1, KCNS1, NEK11, SPIDR, GPR15, TMEM26, NBAS, SUN5, G6PC2, ZNF782, SDS, COL28A1, PHYKPL, ACBD5, PRRG4, TLL2, FKTN, AQP8, SMPDL3A, GMNN, ROS1, H3C11, NUGGC, ELOVL7, RFTN2, ADCYAP1, ANKRD62, VMA21, DGKE, ODF2L, MAL, ZNF182, SCML2, SOSTDC1, CYLC1, MMRN1, GREB1, BMP3, C2orf76, PIGT, ABHD13, PROS1, UGT2B7, ZNF490, CDKAL1, TLCD4, SOX17, DNAJB1, NCAPD3, SPATA31E1, CTNS, ZNF107, CEP112, MSX2, ZNF442, HAPLN3, HS3ST3B1, CT47A2, MRPL22, CT47A11, CHL1, OR2V2, MS4A15, TASL, SLC18A3, EFCAB7, CT47A12, EXOC8, DHX35, FBXO21, CHRM1, CIB3, TRIM32, SFSWAP, TDRD12, BNIP2, FOXL2, CACNG4, LAMA1, TPD52, SLC12A5, OSTN, MTCP1, SPZ1, SPACA5B, PITPNM3, COX6A2, CLEC11A, RNF20, ZNF571, TRPM8, CELSR1, DBX1, ZNF326, PROM2, HFE, HPS1, IFNK, TUBA8, DHCR7, GRAMD1B, SMYD1, HMGN3, ZIC3, RGL4, TMEM273, PABPC5, ZBTB10, TIGIT, CACHD1, ZNF736, PDE4D, ACE2, TMEM86A, TOP3B, DICER1, ATP1B4, OGDHL, ATP5PB, COIL, DIPK1C, EPHA3, GJA8, SIRT5, ELOVL4, TAOK3, NELFCD, BOD1, DCT, SIGLEC11, C10orf90, H4C13, IFNA5, TAB3, TSGA10, TMEM161B, ZKSCAN4, PIK3R4, AKR1C3, CYFIP2, SLC47A2, CFAP263, EQTN, L3MBTL1, ACSL6, CNTN3, MGAT4A, SLC25A40, SUDS3, ASAH2, EFNA5, RS1, RAD51C, DHRS4L2, OSTF1, PASD1, SLF1, FOXD4L3, PHF21B, NDRG4, POC1B, SLC22A1, COL19A1, TAS2R31, ACTR8, NAP1L3, CWH43, ZDHHC23, BPIFB1, HS3ST3A1, PDCD2, MBIP, SLC26A5, OR52B6, IRAK1BP1, HINT1, CDH4, SIX3, SDK1, ZNF844, GPRC5B, XPOT, RHOBTB1, KRTAP5-7, GPM6B, ITGAD, CPSF4L, POMGNT2, LGALS8, ACTR6, FBN2

Column: 1500882_Table_S4.xlsx-sheet1-Unnamed_2
Caption: http://advances.sciencemag.org/cgi/content/full/2/2/e1500882/DC1
Genes (1003): MCAT, EYA4, RASGRF1, HELZ, NSMCE4A, LHX6, SCGB1D4, MAGED2, WNT7B, CDC7, ZNF230, FAM151B, PARP1, APOO, ZNF155, CCDC7, C19orf67, MAOB, PHKG1, CEACAM20, ZNRF4, ESCO2, SSX5, ETV3L, IDH3B, PPP1R26, PAQR3, SLC14A2, SHISAL1, PDCL, DCANP1, TIMCC, FHAD1, ZNF185, FAM241B, WWC3, CLTRN, CHCHD10, CDH23, WDR88, TCEANC, MRPL19, GYG2, SAMD15, TRPA1, DIRAS3, MTOR, KLHL13, QTRT2, NECTIN1, FUNDC1, NOS3, GNA12, SPPL2C, AGPAT5, THAP6, LONRF3, SRPK3, SARDH, PROK1, ITFG1, SLC29A3, SLC6A19, TSR2, CYP11B2, SOHLH1, ALKBH3, CEACAM1, SLC6A18, NCAPG, VIPAS39, ALAS2, ZNF134, CELA2A, MTFR1, XKR9, OLIG1, EBF4, FBXL17, NCCRP1, TXNRD3, KIF15, SLIT1, ZNF75D, MAP2K2, RASSF2, RUNX2, FZD3, SLC6A1, BCL2A1, BTBD16, GTSF1L, ANKS4B, GPC3, EXT2, ERCC6L2, NCAPH, EIF2S3, MRPS17, EIF1AX, DNAJA2, PRKG2, FRMD7, MAPK9, DNAH5, UNG, GDE1, ABO, MGAT5B, NCR2, LCT, FUS, ZCCHC9, C22orf15, GIN1, BEX5, EVX1, KALRN, AK8, ASB11, ZNF221, TPPP, BLOC1S5, KCNH2, MAGT1, DCAF16, STPG2, PHF14, ZXDC, TBL1X, EPCIP, XRCC2, RRS1, CHCHD3, ERICH4, LRRC37A3, KRTAP10-10, FAM222A, DCUN1D4, TRMU, NDUFB4, RBM38, ZFP37, STK26, DEFB135, RNFT2, ZNF81, USP9X, STARD6, CHCHD6, ZNF236, GAGE13, OFD1, LYSET, CACNG7, RHPN2, TCEAL6, PARVB, FOXC1, CDKL5, GSPT2, USP6NL, ABCC11, MAP3K19, TTF1, DIO2, GUCY1B1, B3GNT8, INSIG1, CHGB, ALK, KLF8, C3orf22, C11orf21, IDH3G, ASRGL1, PCDH9, G6PD, ZNF226, DHCR24, C8orf88, RIMS4, ELK1, CLCN5, H2AC13, H2AP, NET1, PAX2, IL33, PFKP, SEMA5B, N4BP3, KRTAP12-3, SRGAP3, SPIN4, IKZF2, NALF2, R3HDM1, KRTAP10-7, CELA2B, TMEM218, GREB1, CENPE, NDUFA10, SPACA5, CACNG2, UROC1, C6orf163, ZNF41, LDAF1, ST14, RBL1, PXYLP1, LCN1, FBXO16, DDX31, ZNF234, MANF, TIFAB, CTNNBL1, VPS37C, BSND, ZNF45, NANP, ZSWIM9, GPR173, PRKAA2, PLA2G4C, TFDP3, OR5B21, FAM156B, CYTH1, SAP130, OR6B3, GRIPAP1, UBIAD1, NDUFB6, LMO4, APLN, EXTL3, CBX2, MAP7D3, MPC1, GAGE2E, CRYBB1, CNTN2, ARL5B, DIPK2B, LINGO1, ATP2B3, PNMA5, TMPRSS3, FAM107A, ADHFE1, TMEM47, ANKRD36, OBP2A, METTL17, PHEX, ZFX, SFT2D1, ZNF225, CIMAP2, FAHD2B, ZNF227, DTNA, MRAP, MID1, CATSPER3, TK1, KCNJ1, KRT2, P2RX5, C1orf146, MAOA, FANCC, EPHA5, ARHGEF16, DNAAF6, SERINC5, OTC, SCGB1D1, KLHL4, PLBD2, ZNF283, PRDX4, SERPINA7, KCNQ1, ACBD3, CDX4, TFF3, LAS1L, LPGAT1, TMEM126A, CACNA1F, CFP, C14orf180, HSD17B3, RALGDS, CFAP46, AFMID, PLA2G10, C18orf54, GPATCH1, ANKDD1B, TBC1D16, SSR4, LIAT1, LYRM2, EPHX4, YPEL5, SLC37A1, TBC1D5, KRTAP10-8, NTPCR, LIG1, WASHC2C, CT83, FAIM, SCN7A, BMP15, ADCY5, PDZRN3, NUTM2B, LENG9, ALLC, IMPG2, ACACA, IRX4, BARHL1, SLC13A3, ZNF223, ZBTB33, ABCG1, DLEC1, DZIP3, KLF15, CHRNA3, UCN3, NKD2, CTAG2, PCDH11X, GPM6B, TLR8, DLG2, MMP9, KRT73, PRSS36, DMAC2, NUP50, ZNF133, CHRNA5, FAM120C, ARHGAP6, TGM5, GAGE8, C3orf70, ITGAM, CXorf58, KRT1, XIRP2, ZNF180, MRRF, ITM2A, SLC8B1, PLPP3, PRDM11, CLDN34, PAGE2B, FBXW8, BIRC5, ABCG5, PABPC1L2B, KIAA1143, ARHGAP8, KRTAP5-11, BRS3, ACOT12, ITFG2, RASGRF2, SMARCA1, KRTAP12-4, PREX1, TMEM126B, AGTR1, SLC35A2, BMX, ADAMTS2, GDPD2, DIO3, TGFBR3, HJURP, BMPR1B, RPS6KA3, HMGB3, CTPS2, FLRT2, PAPOLB, OLFML2B, PDZD2, RCHY1, CHST10, FAM163B, TEX101, SCARA3, ADAMTSL2, MMP11, PIGK, CLDN10, HDAC4, SLC41A3, MAGEH1, MROH5, FCGR2B, TTC4, C2CD2, EHMT1, LGALS3BP, PIGW, AHSA1, PPP2R3A, PGA5, CYP11B1, THBS4, PALM3, CYP2S1, DECR1, CBX4, FCRLA, PIGA, OBP2B, CHRNB4, COPS9, MTX3, SNCAIP, RPH3AL, ENKUR, GAGE10, RPS20, RASGEF1A, KRTAP10-1, DEFB108B, TRAPPC2, ZXDA, ECHDC3, VEGFD, ALX4, LRRC74A, LYPD5, RBM15B, ZNF786, ARNT2, UBA1, OLFM2, HAUS8, GAGE2A, SLC31A2, LONRF2, ZNF229, ACCSL, VPREB3, XK, NDUFA1, PPP2R2C, DISP1, SYCN, PRR21, ZNF658, PSEN2, PIM2, CUL4B, EBP, PIEZO2, SUCLG1, TAF1, ZNF28, RNF182, MAP7, DTNBP1, ALKBH2, OCRL, CIPC, ZNF235, RIBC2, DENND1A, DCLK1, TARBP1, NHSL2, FAM156A, ZXDB, GINS1, ZNF630, LCN9, PCSK1N, ZNF594, ELFN1, HNF4A, LIPT1, WDR44, IL1RAPL2, MYO19, NGDN, LACTB2, OTOS, GPR34, ZNF112, RD3, OAF, SYTL5, IL40, ZNF300, POU2F3, NOS1AP, COX7B, ZSCAN1, GTF3C4, KRT25, NUBPL, CCDC63, MIA3, MEGF11, PRKAR2B, ZNF705A, SLC24A4, NKX2-3, TAS2R50, RBPJL, PARS2, DTL, MVK, OR1S1, CNDP1, PRKCA, PIR, CCDC25, ATP4A, SH3KBP1, GFI1B, MAGEA2B, TEX15, ADGRL4, TMEM61, EML5, SUPT20HL2, PLEKHH1, ACER1, PTBP2, MUC3A, ARF1, GAPT, CEP89, PGA4, ARFGEF2, ADGRL3, CHRDL1, OR1K1, GABRB1, OLIG2, RBM18, VAMP3, RGPD8, ABITRAM, CHST13, MBNL3, MAGED1, MMD2, GMCL2, H2AC14, CHST7, RGN, S100G, NUP133, CLU, UBR7, CPB1, ABCG8, CKMT2, HDHD2, H2BC13, HNRNPAB, SPATA13, SLC25A14, GTF2H2, ALDH3A1, KRTAP12-1, SCGB2A1, CDC42EP5, RGPD1, GPATCH2L, CEP70, HOXC4, SMARCB1, TMED8, MIXL1, PHF6, PTGR3, TSPO, SLC6A14, TTLL11, ARMC1, MAP7D2, MITD1, MKNK1, RGPD5, RMND5B, NUP62CL, STH, SAMHD1, DUSP21, SRGAP1, UCMA, MRPL45, HRK, KRABD4, PPA2, TLX3, SAT1, MAMLD1, ACOXL, TBC1D25, SETX, LGALS9C, PHKA1, SMYD2, SFTPD, NHS, ZNF502, KDM6A, ERAS, SPACA9, TMEM235, FAM90A1, ZCCHC4, SRPX, PRR5, KRTAP12-2, ZNF335, KRTAP10-2, CSAG3, BTBD8, TSPAN32, UNC50, PORCN, KCNE5, ZNF35, MAGEA3, BEND3, XYLB, PHKB, PUS3, KIZ, MCM10, ZNF418, ADGRL2, NSUN6, ARAF, VWA3A, ALKBH7, TRO, IL12B, ADGRA1, NSDHL, ARX, GNAL, PKNOX2, H3C10, TIMP1, CENPVL2, ZSCAN18, TAF1A, TCEAL2, TACR1, BOD1L1, NENF, DLG3, MYH6, RSPH1, SPRING1, TACC2, C2orf69, C1orf198, OR10Q1, ZFAT, FAM151A, HCCS, SLC9A6, NUPR2, AACS, SPATA46, AKAP14, SKIC8, PAEP, GRIK4, FXN, INTS7, CT55, MYO9B, UGGT1, C8orf89, ZBTB20, FAAP24, FKBP7, FCGR3B, KCNK2, RPL39, ARSL, SLC39A2, ARC, GOLGA8B, KCTD3, CCDC160, TNRC6C, MMGT1, SETSIP, FBXO41, POLD1, GGNBP2, COA5, GAGE2D, GPR143, UTS2, CFAP206, CASK, TAX1BP3, FAM9C, UMODL1, ATXN3L, NOMO3, RGPD6, KLHL15, NIPSNAP2, RAP2C, TP53TG5, ADH4, NEK2, GRAMD4, RPS6KC1, WDR13, TP53AIP1, NBDY, TUBAL3, ZNF285, CCP110, NPPC, FERD3L, PGA3, GTF2F1, ATP23, ZRSR2, CLPP, MAGEA2, NOMO2, CDK18, KRTAP10-5, C16orf89, SPIN3, ZNF222, CFAP77, KCNK12, GPR156, SHROOM4, DEFB136, HOXC12, RNF113A, SMC1B, SLC10A1, TMEM179, CD276, THNSL1, TSPEAR, OR2AE1, ITIH6, PRR18, POU2AF2, EFR3B, CYP2D7, ABHD12, UBASH3A, GRPR, STRBP, CIT, PPIP5K2, TAS2R20, UBQLN2, TTC17, NADSYN1, ALDH1L1, RARB, C17orf78, TMEM51, CD5, IFT52, ARMCX1, OR6B2, BCLAF3, ALDH3A2, ACSS1, EFNB2, ZNF596, H4C11, CXCL17, MCPH1, FCN1, ZNF124, PRKX, HELLS, PDE9A, AAR2, TOX, STX19, MORF4L2, HDGFL1, MATN4, DDX25, GALNT9, CDHR3, WWC1, KRTAP10-11, SPA17, PARVG, KIRREL3, TTC22, ACCS, AXDND1, PLEKHA3, IFNL1, MID1IP1, PSPN, RBBP7, FRMPD2, H4C12, CHIC1, RADIL, SMARCA2, RPGR, CRABP1, CIP2A, EFHC2, EDA, HIPK1, CXorf38, HSD17B12, LIN9, GJA10, CA5B, PMPCB, DMD, RBMX2, CIMIP5, CD81, FITM2, PIK3CG, PAGE2, MNS1, SLC22A16, UXT, ELP1, EYA2, SLC46A2, KRTAP10-12, ZNF280C, VSTM2L, PLP1, EPC2, HAL, AGXT2, SIAE, CENPF, DBNDD2, BDP1, CDRT4, CACNA2D4, DISC1, ACSBG2, ZDHHC22, MRPS22, VSIG1, DBH, LENG8, RFX3, GMDS, NAP1L2, CCDC191, FOXD4L1, HHIPL2, TDRD3, ZNF70, BLACAT1, KCNT1, GPC4, MYMK, GLT6D1, LONP2, INSL6, SYNGR2, TMC6, TASP1, TP53RK, SHLD1, MROH7, CREB3L3, VCF2, HOXC13, CRYBA4, ARK2N, PIGH, FFAR4, CHD7, CCDC42, CRB2, ZNF329, EGFL6, IL25, PBK, SHROOM2, MRPL30, C1orf226, TSC1, BRDT, ETDB, TMEM229B, OR1S2, NAGPA, PIERCE1, ZNF674, CCNT2, GON7, MIS18A, RAB6B, FCN2, ZNF211, H2BC14, TSGA10, MOAP1, MPC1L, USP13, IMPA1, SPDYE4, EMC6, LIPE, KCNJ11, SYAP1, IKBKG, GAGE12J, SLC6A8, FAT4, PDE7A, PNCK, CYBB, CTRC, CYP2D6, CCR2, SLC26A3, NRIP2, GSG1L, CHCHD2, KRTAP10-3, NKRF, FGD5, GDAP1L1, CLCN4, PI4K2B, SH2D1B, KRTAP10-6, KRTAP10-9, CDK16, SYN1, COL14A1, KRTAP10-4, MRPS2, DMBX1, MRPS30, CENPVL1, CETN2, ZNF256, SOX5, PRR5-ARHGAP8, HTATSF1, INSM2, RIMOC1, MMP17, SPACA5B, SNRPG, R3HDML, TMC8, CD226, GAGE2C, MMAB, CMTM5, NEUROG3, RSU1, CRHR1, TXLNG, COLEC11, PP2D1, CCDC22, FBXW10, ZMAT4, WNK3, DCLK3, XAGE5, DNAH3, MAGEA1

Column: 1500882_Table_S4.xlsx-sheet1-Unnamed_3
Caption: http://advances.sciencemag.org/cgi/content/full/2/2/e1500882/DC1
Genes (169): USP30, TCP11X2, MFSD6L, USH1G, ANKRD34B, F8, OR9I1, PAGE5, H2AB1, GAB3, CEACAM8, BRWD3, CPEB1, ARF5, ELSPBP1, EBF2, SSX7, SMAP1, KLHL13, PRR23E, AKR1C2, ZNF676, MNX1, ITGAX, SFTPA1, RETN, HSFX2, TRAPPC8, H2AB2, CHST1, RFXAP, NFASC, H2AB3, FOXA1, NUBPL, KIF27, HSFX1, INPP5D, TLR5, NDP, TMEM192, PRRG1, TTC6, IER3IP1, CENPVL1, FAM9B, HELT, DLL1, PFKFB1, FSCN3, SLC6A11, GOLGA8N, SLC25A41, SCML1, EPB41L3, KIAA1210, SPATA31C2, FGD3, SMIM10L2B, ZNRF2, OXGR1, FAM86B1, MXRA5, SLC7A10, SUV39H1, SCN1A, WAS, STAG2, SCGB2A2, ALOX12, HSD17B4, SPATA31A6, SMIM9, CHRNA2, THOC2, PNOC, CAPN8, VSIG4, GPR101, DDX18, TSTD2, SSX1, ZNF883, CCDC149, ZNF862, CCDC185, OTX1, ARHGAP36, PGRMC1, TFF2, LRP3, ZNF705B, RNASE10, REPS2, CCNQ, BAGE, TFF1, EPHX2, XIRP2, LYPD6B, MAGEA9, NCBP1, AZI2, RRAGB, LEPR, GUCA2B, FADS6, BSPH1, AKR1C1, CRY1, ARHGAP11A, TPTE, CYP2A6, PSMF1, F8A2, NKAP, RBBP9, MCEMP1, PROM1, PGK1, STUM, HDAC8, TSPAN7, ZCWPW2, SFTPA2, DYNLT3, MYH15, SC5D, MAGEA9B, CIITA, RNASEK, PCYT1B, POLR3F, GK, SCGB1D2, BAGE3, SLC35G5, F8A1, DZANK1, AFM, KHSRP, TRAPPC5, BAGE4, AKR1C3, FAM9A, GUCA2A, FAM120B, ZNF268, GCC1, CABP5, LYSMD3, CNDP2, NUDT10, ARHGAP6, CYP2F1, TMA16, DKC1, HPRT1, MAPT, BAGE5, CENPVL2, AGAP6, SLC25A36, SLC32A1, APEX2, XAGE2, PET117, F8A3, BACC1

Column: 1500882_Table_S4.xlsx-sheet1-Unnamed_4
Caption: http://advances.sciencemag.org/cgi/content/full/2/2/e1500882/DC1
Genes (223): TBX19, GTF2A2, GCSH, RIMKLA, GSTT2, PAK3, IMPA2, MAP3K13, SATL1, LYG2, RLIG1, ENY2, CCR1, HID1, TBP, ZNF841, CMKLR2, CD177, UBFD1, EBAG9, INSL4, YOD1, PIAS2, NDRG4, ZNF692, TBC1D28, NDUFAF5, MAGEA2, PPCS, CSAG1, SH3BP5L, ATG4A, SHFL, SMIM24, EOLA2, ZNF487, SSX3, THTPA, NMRK2, PAIP2B, CCL25, GSTT2B, TAF7L, RESF1, ESF1, HDDC2, GTF3C3, MYOT, MFAP3L, GCOM1, AQP12A, ZMYM1, FAM110B, HSD17B7, SETD6, SMIM1, ARMH4, FAM120AOS, NUDT11, IFI27L1, NR1I2, GPR35, MAGEA12, BCAP31, FZR1, FAM120A, C13orf42, NPIPA3, KRABD3, HNMT, ZNF404, CD55, ABCC12, TFIP11, ST6GAL1, PCOLCE2, ARHGAP22, GIPC1, COQ8A, GATA4, SYBU, PPP2R2D, ZNF595, ECEL1, AQP12B, GBX2, TREM1, ARHGEF9, MYH7, XKRX, GSTT4, RTP1, RBM42, SLC25A5, CYCS, AGPS, KCNH5, FOXJ3, MAGEA2B, DNAJB1, PKD2L2, IL13RA1, FOXD4, ICE1, CWC22, GCNT1, NAT1, KANSL1, CENPI, GATB, PDE1C, TMEM11, ENPP6, SSX4B, ADPRH, NPIPA2, CASP6, LRRC47, EPB41, NUDCD1, TMEM35A, KCNAB2, TEX36, ZC3H11D, SERPINB12, RNF146, RD3L, DSG2, LCP1, LY6H, FRA10AC1, DDT, SULT1C3, RMND5A, COL4A5, STEAP1, WDFY3, REEP1, CLRN1, CSAG3, BARD1, PSMB1, NXF3, CDR2L, IPO11, SORBS2, STEAP3, EHHADH, OR13H1, ASF1B, GOLGA8A, DIMT1, CATSPERD, ZMYND12, SSX4, NXF2B, EPB41L3, THOC1, CMTM8, SYTL4, KANK1, RNF103-CHMP3, HCN2, NCOA7, ZMAT1, CHD9, ALPI, DDX24, COL4A6, KIF16B, B4GALT6, ZNF672, GPHRA, TMEM140, H2BW2, NPIPB5, LSM6, IL2, ULBP3, PLS1, EARS2, MASP1, TNFSF11, C2orf66, TCEAL8, MTMR10, KPNA2, HNRNPA0, SLC25A1, PLA1A, SPOCK1, AP1G2, DDTL, MTMR1, CD34, HIVEP3, TRPC5OS, ARL6IP6, ZNF718, ZFHX2, CAPRIN2, PFKFB2, LONP1, MYZAP, DLEU7, VIT, NATD1, POGLUT3, SOWAHD, ABCD1, HAUS5, ZNF135, DOHH, BSG, PSMD10, C1orf116, NXF2, BBS5, NGEF, PRPF40A, ARMCX4, EPN2, SPDYE8

Column: 1500882_Table_S4.xlsx-sheet1-Unnamed_5
Caption: http://advances.sciencemag.org/cgi/content/full/2/2/e1500882/DC1
Genes (516): GABRE, ADAM2, ACTL7A, LOC728392, DGKG, ENPP2, FETUB, EMB, AMPD1, CLEC1A, HRG, NUP210, KLRC2, SLC22A15, NAV3, SH3GLB1, SESTD1, CX3CR1, NMU, FXYD1, KLHL25, TXNDC17, GBP3, CAMK4, F8A3, KCNA5, PMEPA1, FBXO38, PCDHGA4, PRR4, SERPINA12, UGT1A5, ZNF766, CCDC30, CCDC3, SNTN, RAVER2, IFNA7, CLEC9A, FOXB2, DENND2C, BANK1, SELENOV, CUL5, SERPINA3, VSNL1, ZNF813, SIAH3, DUOX1, TNIP3, APBA2, EGF, CST4, ACSL5, ELAPOR2, IFT20, PLAAT4, ZNF649, TDO2, RUMY2, PABPC4L, ZNF614, HAS1, STOX2, CYP3A4, AICDA, SORBS2, VIPR1, CBY2, DUOXA1, ATP1A1, ZNF613, DAPL1, PRR32, RHOXF2B, PRRG3, RHOU, FPR1, IFNA14, ZNF718, PPP4R3A, CYP3A7, FOXQ1, SPANXA1, MIER2, C5orf46, STAC, CRACDL, FXYD7, NKX6-1, POU5F1B, CIMIP1, SPATA31D3, CYB5R2, EID2B, CELF2, IFNA10, PCDH10, SLC39A8, ZNF567, RIOK1, DEFB4A, G0S2, AKAP8, ZP1, TM2D3, KCNAB1, PKHD1L1, CRYGD, GAS1, PCDHGB2, CEP78, WNT3A, PDE6H, FRMD4B, ALKBH8, KCNMB4, MRC1, C17orf100, OR2A7, SERPINA5, IFRD1, PTPN3, AKAP8L, ETNPPL, DAPP1, DNAH8, CLRN1, OR52B2, PDCL2, UQCRC2, SERPINA4, HMCN1, ANK3, ZNG1B, F8A1, RTN1, KYAT3, RHOXF2, QKI, RFC5, RNF17, IL20RA, SERPINA2, TMEM97, INSC, SESN3, KBTBD3, CERS6, YWHAH, PCLO, SLC9C2, FGA, ETNK1, IFNA17, FBP2, PTPRZ1, RAP2B, CHST15, PRG4, USP17L2, ZMAT2, SPATA31A5, FAM110C, PKP4, DSC3, TRIM24, SRSF8, HMX1, NTM, QRFPR, ZNF519, ZNF217, KLRC1, KARS1, DHRS7, CYP8B1, NNMT, NRCAM, EGLN1, TERF2IP, TMEM106B, MATN1, TRIML1, COG6, B3GALT5, CHN2, PDK4, H2AB1, TGFB1I1, RAMAC, FRG1, ART4, AASS, LRRC8B, GBP5, CMKLR2, SQOR, FBXO5, KAZN, TRPC4, SH3BGR, ZNF585B, NPNT, KLRK1, PLCXD3, AGMO, KNG1, ZNF432, RBMXL1, HCN4, ZNF160, IFI16, TMEM213, NIPAL1, PTGDR2, PGBDF, ABCA12, GYPB, LINC02210-CRHR1, XCL1, TGM6, ENOX2, F13B, GCNT3, TTC21B, SPINK1, PPFIBP2, ZNF415, TLR2, RUSF1, COL25A1, GBP1, AARD, H2AB3, IFNGR1, CRB1, TDRD1, TGFA, BRD4, CCDC175, TIMP3, ZNF880, LRATD2, CASQ2, PDC, PGAP4, SERPINB4, CAGE1, GPAM, HSD11B1, FRRS1L, F8A2, MAPK10, KLRD1, ZNF518B, AP5M1, FAR2, KIFAP3, STARD3NL, PLCH1, TNFAIP1, SLC35F2, COP1, GMNC, UPP2, GLUD2, UPF3B, ZNF714, ERMN, MED6, ENPEP, EID2, FRG2, ANKRD30BL, DMTF1, FAM110A, ADAMTS3, USP17L7, INSL5, PCDHGA3, ST8SIA1, DCAF4L2, COL11A1, RASSF9, H2AB2, GFOD1, ELMOD1, PKIB, IL22, OR2A42, DDIT4L, SPACA6, LCA5L, AASDHPPT, PDE4D, NCALD, IL22RA2, UGT1A4, SLC30A8, CD2, CTAGE15, FOXO1, AFDN, MAP2K3, OPCML, DUOX2, FAM169A, SPATA31D4, CCKBR, HTR2A, SERPINA11, CUZD1, MPP1, SNRNP48, TP73, TTF2, GRB14, GPHRB, MEGF10, PCDHGB3, RAD51AP2, ZNF610, CSAG3, STS, DEFB103B, SLN, CYTIP, LGI4, INSIG2, MAB21L3, PDE11A, LRRC63, DSG3, TPRG1, MGAT4C, DEFB130A, PLA2G4A, PRUNE2, SERPINA1, EGFLAM, BBOX1, RPP30, TAS2R8, CCDC86, KLRC4-KLRK1, DNAJC6, KIAA0753, CYP24A1, EMCN, PPP1R14C, SHISAL2B, FAM24B, BPNT2, SST, POTEC, GRIN2C, FDXR, OR2A1, CALCR, SNX7, SLC5A2, SERPINA10, SAA1, FPR2, CDS1, MECOM, MCC, PCDHGB1, HLA-A, CLCA2, GYPA, ATP7A, CEP104, GIMD1, TSPAN2, EPB41L4B, RXFP2, JAML, TMTC4, PLEKHS1, IL26, NOBOX, PCDHGA5, KLRC3, DEFB103A, DAAM2, DYTN, SERPINA9, CNOT2, UGT1A3, ELMO2, VAT1L, TBX18, EIF2AK3, CPB2, THBD, GNPTAB, LRRC9, PRB3, RUBCNL, GNAS, GPRIN3, CYP3A7-CYP3A51P, HTR7, CPEB1, SETBP1, IYD, PLA2G2A, TLR3, DSPP, ST6GALNAC5, CCDC186, LIMCH1, FGB, TMPRSS11B, TRIM38, ANK2, MAGEA6, VANGL2, ABCB1, VIP, POLR2M, TAS2R7, UBE3A, ATP6V1E1, FXYD3, LMTK2, VEZF1, MEX3C, C6orf58, PARP8, GALNT3, ATP6V0A4, PALM2AKAP2, RAB39A, MAL2, SAMSN1, ENDOD1, SPANXA2, SCAF4, CCDC148, ERVV-1, ALKAL1, NAT2, ERVV-2, GCNT4, TXNDC5, HAPLN1, NR2F2, AKR1D1, SLC34A2, ST6GAL2, KNCN, DUSP22, ATOSA, ASIC5, MALRD1, CNGA1, SERPINA6, ADAM23, ZNF331, DFFB, RSPO3, SERTAD4, CRYGC, KDM4E, DUOXA2, PPP4R4, HHAT, TMEM178B, LGR5, TP63, EXOC5, IFNA16, NLRP12, SLITRK2, PBOV1, OR2A5, COXFA4L3, OR6B1, ADRB1, SCGB3A2, NME2, NHLH2, ACTL7B, ACP3, OR4E2, SPATA31A7, SMCO3, UGT1A6, PRPS2, CD2AP, METTL2A, CR1L, SVOPL, AHSG, PCDHGA6, CLEC12B, KLRC4, ANKRD45, NAT1, DKK2, CHST2, RAB8A, SSTR4, SLC2A9, CLEC2D, MED31, PTPRU, FAM163A, ZNF383, ZDBF2, PTPRB, ACMSD, PTGFRN
